Source: Rummagene, which extracts columns of genes from supplementary tables. Genes are given as human symbols even where the study used another organism, and not in the table's order.

Genes (1024): AAK1 ABCA1 ABCB7 ABHD3 ABRAXAS2 ACBD3 ACBD5 ACER2 ACSL1 ACSL4 ACVR1 ACVR1C ACVR2A ADAM12 ADAMTS18 ADAMTS19 ADARB2 ADCY2 ADCYAP1 ADGRB3 AFAP1L1 AFF1 AFF3 AGFG1 AGO1 AGO2 AGO3 AGO4 AGPAT3 AJAP1 AKAP1 AKAP11 AKIRIN2 ALG14 ALX4 AMPD3 ANKFY1 ANKIB1 ANKRD12 ANKRD13C ANKRD28 ANKRD52 APCDD1 APPL1 AR ARAP2 ARFGEF1 ARFIP1 ARHGAP1 ARHGAP12 ARHGAP24 ARHGAP35 ARHGEF12 ARHGEF26 ARHGEF4 ARID4B ARID5B ARK2C ARL4A ARL6IP1 ARRDC3 ARX ASXL2 ATG14 ATG16L1 ATG2B ATG4D ATP11A ATP13A3 ATP2B2 ATRN ATXN1 ATXN2 ATXN7L1 B4GALNT3 B4GALT5 BACH2 BAG5 BAHD1 BARHL2 BAZ1A BAZ2A BBX BCAT1 BCL2L11 BHLHE40 BHLHE41 BIRC6 BLCAP BMP3 BMPR2 BPTF BRWD1 BRWD3 BTAF1 BTBD3 BTBD7 BTF3L4 BTG1 C4orf36 CADM2 CALB1 CALM2 CAMSAP2 CANX CAPRIN2 CASD1 CAST CAV2 CBFB CBLB CBX6 CC2D1B CCDC126 CCDC144A CCDC6 CCDC71L CCDC85A CCDC88A CCDC9 CCNA2 CCND3 CCNY CCSER2 CCT6A CD2AP CD69 CDADC1 CDC73 CDH20 CDK19 CDKN1A CDS1 CEBPE CENPO CEP170 CEP55 CFL2 CHD5 CHD9 CHIC1 CHMP3 CHMP4B CHRM2 CHST1 CHST11 CLCN3 CLCN5 CLCN6 CLIP1 CLOCK CLTC CMPK1 CMPK2 CNIH1 CNOT2 CNOT6 CNOT6L CNOT7 CNR1 CNTNAP5 COG5 COL19A1 COL9A3 COX7A2L COX8C CPEB1 CPEB2 CPEB3 CPEB4 CRACD CREB1 CREB5 CRISPLD1 CSF1 CSMD1 CSNK1G1 CSNK2A1 CTIF CUL3 CYB5R4 CYLD CYP2U1 DAAM1 DCAF8 DCBLD2 DCP2 DCUN1D3 DCUN1D4 DDI2 DDX6 DEDD DENND1A DENND4C DEPDC1 DGKE DGKH DIAPH3 DICER1 DIP2A DIP2C DLC1 DLG2 DLG5 DLL1 DMRT3 DNAJC16 DNAL1 DNM2 DOCK3 DPYSL2 DSEL DYNC1LI2 DYNLL2 DYRK2 E2F2 E2F7 EBF3 EDN1 EFNA5 EFNB2 EFR3A EGLN3 EGR3 EIF4E3 ELK3 ELL EMX2 ENAH ENDOD1 ENPP4 ENPP5 ENPP6 EOGT EPB41L1 EPC1 EPC2 EPHA7 EPHB4 EPS15 ERBB3 ERBB4 ERBIN ERC1 EREG ERP44 ESCO2 ESR1 ESS2 ETNK1 ETV3 EXOC5 F3 FAM107B FAM13A FAM13B FAM20B FAM216A FAM222A FAM234A FAM43A FAM53B FAM78A FANCA FASTK FAT3 FAXC FBXO10 FBXO28 FBXO48 FBXO9 FBXW11 FERMT2 FGF10 FIBIN FICD FIGN FMNL3 FMR1 FNDC4 FOSL1 FOSL2 FOXF2 FOXP1 FRMD6 FRZB FSD1L FSTL5 FUBP1 FUT9 FXR1 FYCO1 FYN FZD3 FZD6 G3BP2 GABRB2 GADD45A GADD45B GAN GAP43 GAPVD1 GAREM1 GATAD2B GBX2 GDA GGA1 GGA2 GJA1 GLRA3 GMEB1 GMFB GMNC GNPTG GOLT1B GPATCH8 GPBP1 GPC6 GPCPD1 GPR158 GPR174 GPT2 GRB10 GRID2 GRIK2 GRIN2A GTF2H1 HABP4 HADHA HBP1 HCFC2 HECA HECTD1 HECW2 HEG1 HHIP HIPK3 HIVEP2 HLF HOMER1 HOOK3 HOXA3 HOXA5 HOXB1 HOXB2 HOXB3 HOXC8 HOXD1 HPRT1 HRK HS3ST5 HSPA8 IER3IP1 IGF1 IGF2BP1 IGFBP5 IGSF3 IKZF4 IKZF5 IL15 IL1RAP IL6ST IMPDH1 ING1 INHBA INHBB INO80 INSIG1 INSYN2B INTS8 IPCEF1 IQGAP2 IRF1 ITGA11 ITGA4 ITGA9 ITGB8 ITPK1 ITPKB ITPR1 ITPRIPL2 JADE1 JAKMIP1 JARID2 JCAD KALRN KAT7 KATNBL1 KBTBD8 KCNA4 KCNB1 KCNJ10 KCNJ15 KCNJ6 KCNK10 KCNN3 KCTD20 KDM2A KDM7A KIAA0319L KIAA1210 KIAA1217 KIF13A KIF5C KIT KLF11 KLF13 KLF3 KLF6 KLF7 KLHDC8A KLHL15 KLHL20 KLHL21 KLHL3 KMT2A KMT2C KMT5B LAMC1 LARP4B LBR LCLAT1 LCOR LDAF1 LDLR LDLRAD4 LGALSL LIMD2 LIN28A LMBRD2 LMLN LMTK2 LNPEP LONRF1 LONRF3 LRCH1 LRCH2 LRIG1 LRP12 LRP1B LRP4 LRP6 LRP8 LRRTM2 LVRN LYSMD2 LYSMD3 LZIC MACIR MAF MAFB MAFG MAML1 MAML3 MAP1B MAP3K12 MAP3K13 MAP3K20 MAP3K9 MAP4 MAP4K4 MAP7 MAPK1 MAPK6 MAPRE3 MARCHF2 MARK3 MAST2 MAT2B MB21D2 MBD2 MBNL1 MBNL3 MCC MCTP1 MDFIC MDGA2 MDM4 MECP2 MED12L MEMO1 MEOX2 MET MEX3D MFSD6 MIB1 MID1IP1 MIER1 MIER3 MIGA1 MIGA2 MLEC MLLT10 MLLT6 MMGT1 MOB3B MPPED2 MSMO1 MTCL1 MTF1 MTMR10 MTMR12 MTMR6 MTMR9 MXD1 MYB MYBL1 MYO10 MYT1 MYT1L N4BP1 NAA30 NAA50 NABP1 NACC2 NALF1 NALF2 NAP1L3 NAV2 NBEAL1 NCKAP1 NCKAP5 NCKIPSD NCOA1 NCOA3 NDEL1 NDRG2 NECTIN3 NEDD4L NEK9 NEURL1B NEUROD1 NEUROG1 NEXMIF NFATC2 NFIA NFIB NFIC NHLH2 NHS NHSL1 NHSL2 NIPA1 NIPA2 NKAPD1 NME7 NOCT NOL4 NOVA2 NPAT NPEPL1 NPNT NPTN NPTX1 NR2C2AP NR3C2 NRARP NRBF2 NRDC NRP1 NSD3 NUDT10 NUFIP2 NUP133 NUS1 OSBPL6 OSTF1 OTUD3 OTUD4 OTX2 PAFAH1B1 PAK6 PAN3 PAX6 PCGF5 PCNX1 PCYT1B PCYT2 PDE3B PDE4D PDE5A PDE7B PDGFRA PDIK1L PELI1 PEX5L PFKFB3 PFN2 PGM2L1 PHACTR2 PHACTR4 PHAF1 PHAX PHF12 PHF14 PHF20 PHF3 PI4KA PIGA PIK3C2A PIK3CB PIKFYVE PIP4P1 PIP4P2 PITPNM2 PKDCC PLAA PLCB1 PLCL2 PLEKHF2 PLLP PLXDC2 PMEPA1 PNRC1 POU3F2 POU4F1 POU6F1 PPARG PPARGC1A PPFIA2 PPP1R15B PPP1R9A PPP2R5E PPP6R1 PPP6R2 PPP6R3 PRICKLE2 PRKAA1 PRKAB1 PRKACB PRKD3 PRKG1 PRNP PROX1 PRR14L PRR15 PRR5L PRRG4 PRUNE2 PSAP PSD PTBP2 PTEN PTGES3 PTGFRN PTGR3 PTP4A1 PTPN14 PTPN4 PTPRD PTPRG PTPRJ PTPRM PURG PWWP3B PXDN PXK PXMP4 PXYLP1 QKI QSER1 R3HDM1 RAB10 RAB12 RAB14 RAB1A RAB30 RAB34 RAB5A RAB5B RAB9B RACGAP1 RAI2 RALBP1 RALGAPA2 RALGPS1 RALGPS2 RAP2C RAPGEF4 RARB RASAL1 RASD1 RASGEF1A RASGRF2 RASSF2 RASSF3 RB1CC1 RBBP8 RBFOX2 RBM17 RBM20 RBM25 RBM33 RDX REEP1 RELCH RFX7 RLIM RMND5A RND2 RNF103-CHMP3 RNF11 RNF145 RNF180 RNF2 RNF213 RNF216 RNF38 RNPEPL1 RO60 ROBO1 ROBO2 ROCK2 RORB RPA2 RPRD1A RPS6KA3 RPS6KA5 RRAGD RTCA RTN1 RUNDC1 RUNX1T1 RUNX3 RXRA RYBP S1PR1 S1PR2 SALL3 SAMD8 SAMTOR SAR1B SASH1 SATB1 SATB2 SBF2 SBNO1 SCARA3 SCML2 SCML4 SCRT1 SCUBE3 SEC31B SECISBP2L SEL1L3 SERBP1 SERINC3 SERPINH1 SESTD1 SETD7 SFMBT1 SGCB SGTB SH3D19 SH3PXD2A SHANK2 SHC3 SIK1 SIK2 SIRT7 SIX4 SKIDA1 SKP1 SLAIN1 SLC12A5 SLC12A7 SLC13A2 SLC24A2 SLC24A3 SLC25A12 SLC25A26 SLC25A32 SLC25A44 SLC25A46 SLC27A1 SLC2A1 SLC2A4RG SLC35D1 SLC35F3 SLC39A10 SLC43A2 SLC44A1 SLC4A5 SLC6A6 SLC71A1 SLC8A1 SLC9A2 SLMAP SMAD5 SMARCD2 SMCR8 SMOC1 SMOC2 SMURF2 SNAP25 SND1 SNIP1 SNPH SNX2 SNX27 SNX5 SOCS2 SOCS5 SOCS6 SOS2 SOWAHB SOX21 SOX4 SOX5 SP1 SPART SPATA2 SPEN SPHK2 SPIRE1 SPOCK1 SPOPL SPRED1 SPRY4 SPTY2D1 SRSF10 SRSF2 SRSF7 ST18 ST3GAL3 ST8SIA3 ST8SIA5 STARD13 STAT3 STC1 STIM2 STIMATE STK33 STON2 STOX2 STT3B STX12 STX6 STX7 SUB1 SUGT1 SULF1 SUV39H1 SYBU SYNCRIP SYNM SYT10 SYT2 SYT6 SZRD1 TACC1 TACC2 TAF1D TAF4 TAF4B TAFA1 TANC1 TANC2 TAOK1 TARDBP TBC1D12 TBC1D8 TBCEL TBL1XR1 TBPL1 TCF4 TCIRG1 TENM1 TENT2 TENT5B TERF2 TES TESK2 TET3 TEX2 TEX261 TFCP2L1 TFDP2 TGFA TGFB2 TGFBR1 TGFBR2 TGFBRAP1 TGOLN2 THOP1 THRA THSD7A TIMP2 TLCD3A TMEM151B TMEM167B TMEM170B TMEM236 TMEM250 TMEM50B TMEM63B TMEM9B TMOD1 TMOD3 TNF TNFRSF1B TNFSF10 TNPO1 TNRC6A TNRC6B TNRC6C TOB2 TOGARAM1 TOM1L2 TP63 TRERF1 TRIM2 TRIM3 TRIM37 TRPC3 TRPS1 TSC1 TSC22D1 TSHZ1 TSPAN18 TSPAN3 TSPOAP1 TSPYL2 TTYH3 TXNIP UBAP2L UBB UBC UBE2D1 UBE2D2 UBE2D3 UBE2W UBE3B UBN2 UBXN2B UCP3 UGCG UGT8 UHMK1 UHRF2 ULK2 UNC13A USP13 USP28 USP32 USP33 USP44 USP46 USP47 USP48 USP6 USP8 UTS2B UXS1 VANGL1 VAPA VAV2 VCF1 VCPIP1 VGLL2 VGLL3 VGLL4 VMP1 VPS13D VPS37A VPS37B VSIG10 WASL WDFY2 WDFY3 WDR20 WDR47 WDR7 WEE1 WNK1 WNK3 WNT1 WNT10A WNT2B WRN WRNIP1 XPO4 YIPF5 YTHDF2 YY1 ZBTB16 ZBTB18 ZBTB20 ZBTB35 ZBTB37 ZBTB4 ZBTB7A ZBTB7B ZC3H12C ZCCHC14 ZCCHC24 ZDHHC14 ZDHHC2 ZDHHC23 ZDHHC7 ZEB1 ZFAND5 ZFC3H1 ZFP3 ZFP91 ZFPM2 ZFYVE26 ZFYVE9 ZIC5 ZMAT3 ZNF217 ZNF275 ZNF3 ZNF451 ZNF609 ZNF652 ZNF704 ZNF711 ZNF784 ZNF800 ZNF804B ZNF827 ZNRF3 ZPLD1
Column: Supplementary_Data.xlsx-TargetScan7-Table_SI_The_potential_targets_of_miR-454-3p_predicted_by_TargetScan
Caption: was utilized to predict potential target genes of miR-454-3p. Among the potential target genes (**Table SI**)  The potential targets of miR-454-3p predicted by TargetScan

Paper: PMC7905327
